Paper: PMC9380336
Gene lists read by software from the paper's tables and supplementary files (Rummagene). Names were converted to human gene symbols, whatever the organism studied; row order is not kept.

Column: 12864_2022_Article_8827.nxml--PEV
Caption: of each trait was shown following the Manhattan plot of the corresponding trait (Fig. **2**)  The significant SNPs and candidate genes for seven fatness-related traits11.182COL21A1BARD115.43514.0066.138U:50,008ZNF391GRM4MRPS67.11LIPT2PITPNM314.179SDSFAM171A110.873KIAA1217
Genes (10): BARD1, COL21A1, FAM171A1, GRM4, KIAA1217, LIPT2, MRPS6, PITPNM3, SDS, ZNF391
